Paper: PMC10201686
Gene lists read by software from the paper's tables and supplementary files (Rummagene). Names were converted to human gene symbols, whatever the organism studied; row order is not kept.

Column: v1.xml-Table_2-Target_ID
Genes (40): SELE, CXCL14, AGRP, TNFRSF17, IGFBP4, CD163, TYRO3, TNFRSF1B, TLR2, CCL3, ADAM9, AXL, CD6, CEACAM1, SPINT2, IL12B, ANGPTL4, SCARB2, JAML, AR, FLT4, LGALS7, HGF, MIF, TNFRSF13B, TIMP4, IL1R2, TNFRSF1A, PROK1, IL21R, FLT3LG, CHL1, GPRASP1, FCER2, GDF15, F7, ESAM, TNFRSF21, TGFBR3, CD86
